Paper: PMC8227172
Source: Rummagene, which extracts columns of genes from supplementary tables. Genes are given as human symbols even where the study used another organism, and not in the table's order.

Column: vaccines-09-00614.nxml--Target
Caption: solid and hematologic malignancies, as well as benign hematologic conditions, autoimmune and chronic diseases. **Table 1**  Commonly used MABsPD-L1VEGF-ACD30CD3, CD19PD-1EGFRCD38SLAMF7CD33CTLA-4CCR4CD20HER2VEGFR2
Genes (10): CCR4 CD274 CD33 CD38 CTLA4 EGFR ERBB2 KDR SLAMF7 TNFRSF8
